Paper: PMC2782435
Source: Rummagene, which extracts columns of genes from supplementary tables. Genes are given as human symbols even where the study used another organism, and not in the table's order.

Column: v1.xml-Table_2-Unnamed_0
Genes (7): APEX1, ERCC2, ERCC4, NBN, XPC, XRCC1, XRCC3
